Paper: PMC10313541
Gene lists read by software from the paper's tables and supplementary files (Rummagene). Names were converted to human gene symbols, whatever the organism studied; row order is not kept.

Column: 441_2023_3774_MOESM1_ESM.docx-0-Gene
Caption: a small number of spindle cells began to traverse the tissue block (Supplementary Fig. **S1**)  Supplementary file1 (DOCX 3545 KB)
Genes (24): ACTA2 ACTC1 ATF2 BMP4 CHUK GAPDH GATA4 HES1 HNF4A MDM2 MEF2C MESP1 MIXL1 MYH10 MYH6 MYLK NKX2-5 NOTCH3 PYGO2 SMAD4 SOX2 TBX5 TPM1 WNT3
